Source: Rummagene, which extracts columns of genes from supplementary tables. Genes are given as human symbols even where the study used another organism, and not in the table's order.

Genes (12): TAF13 PPP1R3E SNRNP70 OBI1 PGGHG CCNL2 PPP1R12C PRPF39 FCHSD1 DDIT3 C5orf24 ERO1B
Column: mmc12.xlsx-DEG_IFNb-Down-regulated_genes; mmc12.xlsx-DEG_IFNb-Unnamed_7

Genes (213): AMPD2 TRIM8 TSC22D3 HNRNPH3 ECHDC2 ZBTB1 TMEM204 ZNF318 YIF1B CHAMP1 SH2B1 APBA3 PPP1R3E TSEN54 SGSM2 ATAD3B SLC35A1 BCAT2 FHOD1 MKNK2 PSTPIP1 PPP1R12C ABCA7 PGGHG LASP1NB TMC8 ARRDC1 CAPN10 WDR46 SLC1A4 TBC1D10C UHRF2 CDK10 FXN CDK5R1 NHERF1 MXI1 SESN2 LMBR1L KCTD7 PLAUR CDC25B THRA TP53I13 LRRC8A ENO2 ARGLU1 GSE1 OGT RBM38 TP53BP1 PDE4A ZMYND8 TMEM121 CSNK1E VAMP2 SHARPIN ANKZF1 GADD45A LIMK1 NFATC3 ZNF692 INSIG1 S1PR1 RASSF3 ATG16L1 TNF SFXN1 YPEL2 SUGP2 PCID2 CAPS APBB3 GAS2L1 CAPN15 LENG8 THEM4 MAZ CCM2 SLC25A42 JAKMIP1 ZC3H12A USP20 CCNL2 NPRL2 TNFAIP3 TBC1D24 ARMC5 LUC7L GDI1 ANKRD13D TTLL3 EHMT2 DIP2A PLEKHF1 DBN1 MGME1 RNPC3 BAHD1 MAP2K3 PLEKHG2 LLGL2 BIRC3 ARHGEF18 TSPAN32 DNASE1 ZNF738 TEX30 SLC20A1 TTL ACSS1 PWWP3A BCAP29 LSM14B ZFYVE27 CNPY4 HAGH IFNL1 BEX4 STAM NDUFAF6 COLGALT1 TEX264 SNRNP70 CCDC61 PLEKHJ1 PLEKHG3 ATG16L2 FHIP1B CLDN15 LTB4R IL17RA KLHL17 ASB2 CD9 APBB1IP TRIB2 CYTH4 KDM8 GALNT11 EPHX1 LCK ODC1 HIC1 TSHZ1 MOB3A LRRC37B TCF3 RGS14 TUBG2 APBB1 TRAF3IP3 PNISR UPF3A LRRC14 MICAL1 HEXIM1 FBXO32 POLH PTPN22 HMGN2 HIP1 UBASH3A NKTR CEP250 PTPN7 ADCY7 NISCH CCDC88B SIN3B SGK1 MNT IL24 ZFP36L1 RELL2 THEMIS2 BLOC1S4 PRPF39 TSPYL2 CDK5RAP3 SRSF5 RNF125 KDELR3 TRAF1 MRNIP RSRP1 RSAD1 DNAJB2 SRSF6 IL16 RASGRP2 ATG4B DIDO1 NLRP1 MSL1 MIDEAS CD5 LZTS2 INF2 FBXL20 TCF7 TTC31 RCSD1 STK16 ACAD8 AXIN1 MCM7 TMT1A RPS6KA1 ARHGAP9 LDLRAP1 PPP1R15A SH2D3C
Column: mmc12.xlsx-DEG_IFNb-Unnamed_10

Genes (216): BCAT2 CLDN15 LZTS2 HNRNPH3 GADD45A UHRF2 EPHX1 SUGP2 TRAF1 WDR46 DNASE1 TMEM121 SH2D3C RASSF5 MOB3A RASGRP2 SNRNP70 BEX4 SRSF6 ATG16L1 EHMT2 THEMIS2 RGS14 NPRL2 RELL2 TSC22D3 APBB1IP ZNF692 PTPN22 DIP2A THRA SRSF5 CDK10 MAP2K3 SGK1 CD5 ODC1 LUC7L LRRC8A LDLRAP1 RCSD1 MIDEAS AXIN1 LRRC37B ACSS1 TMEM204 CDC25B KDELR3 TCF7 JAKMIP1 FHOD1 SIN3B ARHGAP9 GDI1 APBB3 ZNF318 SESN2 CDK5RAP3 IL24 HIC1 GAS2L1 CSNK1E LRRC14 UBASH3A MCM7 STAM TNFAIP3 TCF3 TP53I13 PTPN7 UPF3A COLGALT1 IL17RA PLEKHG3 TNF SFXN1 FBXO32 TXNIP ATG16L2 SLC35A1 ACAD8 PPP1R15A RBM38 NLRP1 KCTD7 PPP1R12C LIMK1 STK16 TRIM8 PCID2 LENG8 CD9 HIP1 TRAF3IP3 TSPAN32 BIRC3 DNAJB2 S1PR1 USP20 MRNIP MXI1 LCK HEXIM1 POLH LMBR1L ATG4B CCDC61 YIF1B MKNK2 LSM14B TRIB2 KDM8 ZFP36L1 HMGN2 TEX264 PNISR RPS6KA1 ENO2 PPP1R3E ARHGEF18 GSE1 PRPF39 MGME1 APBA3 INSIG1 PLEKHF1 PGGHG ARRDC1 ECHDC2 CCDC88B TSPYL2 ASB2 FXN CCNL2 APBB1 RSAD1 VAMP2 MICAL1 MSL1 IFNL1 NISCH TMC8 ARMC5 TTLL3 PLEKHJ1 MNT RASSF3 ANKRD13D RNF125 LTB4R RSRP1 PLEKHG2 AMPD2 TMC6 CAPN15 CAPS CAPN10 OGT TEX30 LASP1NB NFATC3 THEM4 PDE4A IL16 BLOC1S4 ARGLU1 CEP250 CCL4 ABCA7 ADCY7 CCM2 YPEL2 ZC3H12A TBC1D24 ZNF738 BAHD1 TUBG2 KLHL17 FBXL20 SLC25A42 LLGL2 ZBTB1 ZFYVE27 CHAMP1 ZMYND8 DBN1 ATAD3B CDK5R1 CNPY4 CYTH4 GALNT11 HAGH TSEN54 TSHZ1 TMT1A PSTPIP1 SLC1A4 NHERF1 NDUFAF6 SH2B1 NKTR TBC1D10C TTC31 SLC20A1 PLAUR SHARPIN TP53BP1 INF2 TTL BCAP29 DIDO1 RNPC3 ANKZF1 SGSM2 MAZ FHIP1B
Column: mmc12.xlsx-DEG_IFNb-Unnamed_17

Genes (253): SIGIRR TSPAN18 STARD9 H2AC6 SUGP2 TSEN54 DGKZ LIMK1 ADGRG5 CD5 TEX264 CCNL2 CDCP1 SPPL2B DIP2A PHLDA2 LDLRAP1 REL THEM4 APBB1 COLGALT1 RPS6KA1 ANO10 EPHX1 FBXO32 AMPD3 RGS14 PNN NIN CYTH4 SIRAL2 BIVM MAP3K3 RAP1GAP2 PAXBP1 TTYH3 FBXO9 ADA ACSS1 ANKRD36B GAMT VPS8 PHKA2 ATG16L1 CD3G SRSF5 POU2F2 AHRR TIMM22 PRKCA PREPL PCYOX1 NFATC3 TMEM120A TCTA PLCH2 ITGAL JAML DZIP3 MATK STK36 IL16 RSRP1 TOM1 PNISR HLA-DMB MIDEAS PPP1R3E TSPYL2 ANKZF1 EME2 PWWP3A PRSS23 ARGLU1 ZMYM5 SYNGAP1 GATD1 JMY REV3L EPAS1 KYAT1 BIRC3 LENG8 TMC8 KAT6B MAP2K3 HDAC3 MIB2 CDK5R1 TNFAIP3 SLC25A42 NXF1 PSME4 ABCA7 SEPTIN9 RPS26 UBASH3A RFLNB PLCB2 KCTD7 APBB1IP MKNK2 DNMT3A GPX1 ATG16L2 DNASE1 HEXIM1 MPRIP GAS2L1 NHERF1 SNRNP70 PPP1R37 CLSTN3 ZNF318 ATM TBC1D10C PHYH LLGL2 ZMYND8 PRCP PASK ZNF683 LBH TCF7 CNN2 ZFPL1 NAB2 SLC12A9 PSTPIP1 SNRNP48 COQ8A SRSF6 SORL1 DPY19L3 KLHL24 PHF19 RAB8B THRA SLAMF8 TMEM204 CEMIP2 MIMS2 PPM1M MIF4GD SHMT1 DIDO1 TMT1A MGLL KDM8 TMC4 TMEM181 ASB2 ATP6V0E2 ATP2B1 ATXN2L ARRDC1 TSPAN32 EPS8L2 AHR RWDD2B MYO1G NME3 MPZL3 ITGAX TGFBR1 APMAP GPR27 ARMC5 STAM CAT HIC1 STX10 CSNK1G3 SLC2A4RG ALDH3A2 FBRSL1 HIP1 SNTB2 LTB4R SPEF2 SIRPG FADS1 TP53 DOP1B CXXC5 FLOT2 PKIA MOB3A WDR54 FHOD1 YPEL3 ZBTB1 MNMIP1 INSIG1 MRNIP NDUFAF5 ZNF512 RRBP1 TTC3 NLRP1 ARHGAP9 C19orf25 PDLIM2 GADD45A NISCH TTLL3 ATG2A TGFB1 RREB1 PIEZO1 MAP2K6 TP53I13 TBL3 SLC27A3 RALGAPA2 ATP5IF1 ODC1 GOLGA8A ANKRD36C PPP1R15A PGGHG CEP85L PLEKHF1 TMEM71 SYAP1 YPEL2 PDE4A FDXR WDR27 ABI2 NDUFAF6 INF2 CNPY4 ERC1 CHMP4A PYROXD2 ACAD8 RBM38 IL24 SFXN1 SPTBN1 VAMP2 TRIB2 UNC13D PROK2 PHACTR2 ZBTB34 LY9 EVC CCDC69 THEMIS2 XPO1 AKNA
Column: mmc12.xlsx-DEG_IFNb-Unnamed_20

Genes (252): REV3L MAP3K3 ITGAX GPX1 TTC3 LY9 PSTPIP1 GADD45A ZMYM5 KLHL24 PLCB2 NLRP1 CD5 TMEM181 MATK TCF7 SHMT1 TSEN54 VAMP2 AHRR ATG16L1 BIVM WDR54 TNFAIP3 DIDO1 NISCH THRA MPZL3 ABI2 IL16 VPS8 RFLNB PRCP SLC25A42 COLGALT1 TSPAN32 SYNGAP1 ATP5IF1 TRIB2 CNPY4 MGLL TMC8 MYO1G POU2F2 APBB1 LENG8 PYROXD2 ANKRD36B RGS14 TP53I13 TEX264 GATD1 THEM4 SIGIRR FADS1 RRBP1 ZBTB1 RALGAPA2 MAP2K6 PHKA2 PGGHG TTLL3 SUGP2 JAML FDXR TBL3 TMEM71 MIDEAS CDK5R1 PAXBP1 NAB2 SLC12A9 PPP1R3E NME3 FHOD1 TSPYL2 TMEM120A TSPAN18 AKNA MKNK2 ATP2B1 FBRSL1 GOLGA8A HIP1 MAP2K3 PNN ZNF683 PRKCA MOB3A MIF4GD TMC4 PHACTR2 PCYOX1 TOM1 NDUFAF5 HLA-DMB DPY19L3 COQ8A AMPD3 DOP1B KCTD7 PDE4A SNRNP70 PHYH GAMT NIN PREPL PLCH2 STAM RSRP1 RWDD2B SFXN1 PDLIM2 SNRNP48 TMT1A SRSF6 SIRPG SNTB2 KYAT1 YPEL2 GPR27 ITGAL SPTBN1 INSIG1 ARMC5 PRSS23 IL24 HIC1 DNMT3A PSME4 ADA SPPL2B CCNL2 ADGRG5 LBH ZBTB34 EVC LDLRAP1 ACSS1 APMAP ZMYND8 EPHX1 TGFB1 PKIA TIMM22 ATP6V0E2 ATXN2L CAT MIB2 CLSTN3 ARRDC1 CYTH4 SPEF2 RAB8B CEMIP2 ACACA AHR MPRIP SLC27A3 JMY SLAMF8 ANO10 STK36 LIMK1 TBC1D10C FBXO9 ATM YPEL3 SRSF5 TMEM204 H2AC6 ACAD8 DIP2A ZFPL1 KAT6B XPO1 RREB1 ANKZF1 RPS26 HDAC3 STX10 TP53 CNN2 ATG16L2 SORL1 NDUFAF6 ZNF512 PHLDA2 ARHGAP9 BIRC3 EME2 PNISR ABCA7 SIRAL2 MRNIP FLOT2 KDM8 HEXIM1 ZNF318 TTYH3 PIEZO1 NFATC3 ASB2 NHERF1 DGKZ EPAS1 CDCP1 RBM38 PASK ERC1 PHF19 FBXO32 ATG2A MNMIP1 DZIP3 MIMS2 REL WDR27 UBASH3A C19orf25 SYAP1 LTB4R SLC2A4RG RAP1GAP2 UNC13D CCDC69 LLGL2 PPP1R15A ODC1 DNASE1 CXXC5 CHMP4A PPP1R37 CD3G APBB1IP PPM1M GAS2L1 RPS6KA1 CEP85L ANKRD36C PROK2 TCTA EPS8L2 TGFBR1 STARD9 ARGLU1 ALDH3A2 INF2 NXF1 CSNK1G3 PLEKHF1 THEMIS2
Column: mmc12.xlsx-DEG_IFNb-Unnamed_27

Genes (727): LMBR1L ERN1 FBRSL1 ZMYND8 ZBTB33 KMT5B BTG1 METRNL YPEL2 ARRDC1 CASP4 CD84 TNFRSF11A GIMAP4 CNNM2 TMEM63B FAM8A1 JUNB RBL2 ZNF394 EAPP SLC35D2 RASGRP2 DCP1B KLC4 BOD1L1 SETD1B SLC75A1 ZNF490 SERINC5 BLTP1 LYST TRIM22 SMAD3 MBD5 RBM4 SLAMF8 GIMAP2 PIBF1 ERCC5 MAP1LC3B EDEM2 GNLY GGA1 ACAD8 KLRD1 SEMA4B MTERF4 NAB2 SYF2 AKAP13 ADGRL3 C1GALT1 PCNX1 EIF3F ATM TMEM91 ULK1 YPEL5 FOXO3 SERINC1 TGFBR2 CDK17 ZFYVE27 MTMR3 ZBTB20 N4BP2L2 HIP1 HBP1 SAMD9 TRANK1 PPP2R5C SWT1 SIRAL2 OSBPL2 CUL3 LAX1 ZBTB38 ZBTB44 RNF125 AHNAK KDM5A B3GALT4 PPM1L PHF11 PLD3 BRWD1 ARID5B UBN2 CD44 RORA ABCD4 BAZ2A BIN1 GRAMD1A FBRS SAMD3 RC3H1 RPS15A ZC3H12D ABCB1 EPB41 SPACA6 CDIPT SENP7 PPP1R16B CLK4 LACTB CHD2 MNMIP1 CAMK4 EPHA4 NBDY DHFR2 ACVR2A ZBP1 RGS2 VPS8 ODAPH ZNF683 ABTB1 GLIPR1 HIVEP2 CYTH4 FGFBP2 DZIP3 ZNRF2 CCNL1 ZFP90 CNOT4 DNASE1 PABPC1 CPEB2 POLG2 PRDM2 CACNA1I FAM184B ARID4A RPL37 BLOC1S4 BICRAL VAMP1 MKRN1 RIPOR1 UHRF2 RABGAP1L TTC17 HERPUD2 S1PR1 ANKRD49 TTC21A GARRE1 COX7A2L DOCK9 HERC6 STX16 DCAF8 ACSS1 PRKCA TATDN3 GCC2 PWWP2A ABCA7 SARAF RBM43 VSIG1 RPL30 TNFAIP3 TENM1 INPP5K TTC14 USP53 RAP1GAP2 CD101 BRWD3 PHF3 IL6ST AFF4 KLHL36 CBX4 RBM41 AGO4 HECA RGP1 APOBEC3H ODF2L LENG8 ATG14 CEP68 XAF1 SLC12A6 AKIRIN1 SCRN2 SYTL2 CFLAR RUNX2 ARID5A EIF4B TNKS2 CTBS ICAM4 LAPTM5 TMEM42 CPNE7 FRAT1 DMXL1 IL16 PBXIP1 ZFAND3 FHIP2A TTPAL CD7 KMT2E SYTL1 LRRC8C ATXN1 GFPT2 RASA1 SLC38A2 KDM3A ZC3H6 TCTA RALGAPA2 SMIM20 ARRB2 TRAF3IP3 ISL2 FBXO34 JAML USF3 HLA-E IGBP1 ZNF581 IRAK2 BCL2L11 JAK1 PCED1B SYNE1 TCF7 BCAS3 MYLIP VPS13B RESF1 ZNF875 ITGA6 FBXO32 UBAP1 NLRC5 ITGAX KIAA0825 SKIL CNOT8 DAPK2 DDX17 SLC67A1 EPHX1 PCED1A ZNF740 RPL13A NBR1 EZH1 SLC39A13 AUH FAM117B CTSF SEPTIN9 PIK3R1 EP300 FOXN3 NFKBIA RGS1 PDE4DIP BIN2 TNIK BTN3A2 CHD7 CRBN BIRC3 ERICH1 ATXN7L3B SDR42E2 WHAMM TMEM123 LZTS2 GIMAP1 HIVEP1 ABCC1 PRCP FHIP1B EPC2 AKNA SCAF8 AKAP9 CA11 SAT1 SOS2 PITPNC1 IDS PINK1 NTNG2 RASA3 NOP53 KDM5B ABCA2 TTN PACS1 GATA3 CBLB CYB5D2 TBC1D17 ZHX2 GSE1 FBXL5 AKAP8L SRSF5 ECHDC2 MEGF8 ARHGEF12 DPEP2 CORO7 BBS1 PYHIN1 GBP7 ARHGEF1 TLE4 MED13L TIPARP ZNF506 SIRPG ZMYM2 SLC2A11 ZFP36L1 ARHGAP45 SGSM2 SIDT1 NECTIN3 TSPAN32 BACH1 BEX4 TSLIG2 ALKBH7 GLG1 FBXL20 CCDC66 ZBTB49 KLHL15 ZDHHC7 GLCCI1 ATG2A CALCOCO1 TSC22D3 AKT3 ABCG1 ATXN7 RBMS3 IRF9 RNMT EIF3H ABCA5 MMP24OS RUFY2 MGAT4A SIK3 LITAF NKTR MORN3 R3HDM2 CCNL2 POLR2M PSEN1 FOXK1 SORL1 GTPBP1 PHYKPL EME2 NXF1 PGPEP1 C19orf12 RBM33 SUPT4H1 KIAA0513 TMT1A UBR2 CLSTN3 PLCH2 SLC12A9 DNAJC4 UBXN6 RELCH ISG20 PCF11 SDR39U1 LPIN1 RNF149 PARP8 SGSH RSRP1 PRDM1 HDAC5 KLHL24 KDM7A PER1 CCDC88C CCDC146 ABLIM1 FOXP1 TMEM167B PDCD4 MFSD8 CASP8 DLGAP4 THRA PEX39 UBALD1 MAX TGIF1 CCDC186 HDAC7 CBLL1 C1orf56 SPSB1 FOXO1 WBP2 TRRAP PRKCB SPOCK2 JOSD2 GIMAP8 RAPGEF2 XPC SYNGAP1 GOLGB1 IL24 HOPX RNF38 CTSS CTLA4 GRINA TNFRSF14 DGKD CSNK1G3 IL7R L3MBTL3 STING1 ATP2B1 HMBOX1 PTPN12 NR1D2 CD37 PPM1B ELF2 HS3ST3B1 DYNC2H1 NPRL3 WDR45 IRF3 USP3 STAT5B ALG13 ZC3H12A RASSF3 OFD1 NDFIP1 TCP11L2 EMC10 KIAA1671 ASH1L NLRP1 MAPK8IP3 KAT6B RPS27 METTL14 WDR70 LRP10 FYB1 KLRC2 HERC1 RNF214 P2RY10 PTPN22 CREBRF PCNX2 ZFC3H1 CYTH1 RAB11FIP4 GPR82 APOBR ITGA1 DFFB CD8B SLC25A42 CHIC2 CLMB EXD3 SOX4 KLF13 PSEN2 STK38 ARRDC2 ATOSA SLC44A2 EEIG1 BTN3A1 TUT4 DYRK2 JMY CLEC2B PSMA1 DEXI CCSER2 AAK1 TMEM43 RNF139 MED12 VAMP2 CXCR6 PPP1R15A LY9 ARHGAP35 GALNT2 ZNF226 COQ8A PCMTD1 ARHGAP9 RREB1 DNAH1 PDE3B GIMAP7 ZNF92 CRTAP SCML4 ZNF304 SMURF2 ST6GAL1 NCK2 ZNF292 CEP85L ZSWIM8 HELB LRP2BP OSBPL7 NFKB2 FGD3 NOA1 CHMP3 ZMYM5 PHYH ZSCAN2 TBL1XR1 OGT TAPBP PLEKHG3 TSHZ1 RNPC3 NLGN3 VPS9D1 MIB2 IL3RA CLK1 NF1 DIDO1 CA5B GADD45B TET2 TOGARAM1 HEXIM1 PLAC8 ATG16L1 TMEM63A ABHD4 PGGHG ZNF227 CHMP4A NUGGC FCMR NT5E GTF2IRD2B PLEKHA1 CCR3 CDC14A TUG1 SNED1 LSR OPTN GPR155 RYBP SUSD3 ZKSCAN1 SPPL2B ZNF224 TSPAN18 SLC14A1 ZNF277 TENT5C ANKRA2 ELMO1 GIMAP5 BRD10 H2BC12 MIMS2 CCNI DNAJB9 CCDC69 TMEM204 SPEF2 DTX3 STK17A HECTD4 RNF146 EVL ATG13 CAMK2D TPRG1 CATSPERB KDM8 REPIN1 TC2N RNF114 PIKFYVE NUAK2 MAML2 MYC IRF7 ARID4B MALT1 RB1CC1 NAIF1 CD164 PLAAT4 PRR5L GNAO1 GPR171 ATP8B2 TOM1 TRIB1 BTN3A3 HELQ CHD6 TMEM94 DYNC2I1 ZNF638 GNPTG NFAT5 SLC25A36 TEP1 FBXL15 YPEL3 UTRN WDR59 SNX20 CXCR5 SETD2 GBP2 TNRC6B KIZ SIN3B LPIN2 LSP1 CCDC28A KDM6A TGFB1 PLEC ZC3HAV1 SIGIRR IL15 ABCC10 PRR5 TCTN1 RNASET2 ERO1B APBA3 COG3 ZBTB1 KPNA5 MARF1 KDM6B HEATR5B NLRC3 CHRNG KLRB1 PTPRE BNIP3L AHRR SERPINB9 EIF2D WDR74 ING4 BTD PNRC1 CNPY4 MED12L GSTK1 LIMD2 PLCD1 SLFN5 TRIM39 WDR48 COTL1 RBBP6 PCMTD2 TMEM181 RIPOR2 MLXIP RERE SLC26A11 PNPLA2 RBM38 TTLL3 INTS15 LRRC37B MXI1 CLIC3 ZNF862 RIGI EPB42 ARHGEF18 MAP1LC3A AOAH LDLRAP1 PNISR FOXO4 ZBED11 CHMP7 EPC1 KLF2 FYN UCP2
Column: mmc12.xlsx-DEG_IFNb-Unnamed_30

Genes (739): RAB11FIP4 ZHX2 TGFBR2 STAT5B SWT1 RELCH STK17A KLRD1 SYNE1 TBC1D17 TMEM204 CCL5 SARAF FHIP1B GOLGB1 GPR171 TCTN1 ACVR2A TMEM181 ZBTB38 ARHGAP9 ZFC3H1 KLF2 PPP1R16B SEMA4B ARRB2 ERO1B KLHL24 KLHL36 GIMAP4 CHD7 CEP85L NUAK2 ARRDC2 ATP8B2 GGA1 BTN3A2 LAX1 SYTL2 PIK3R1 ZNF490 BAZ2A UBALD1 RBM43 CLSTN3 RIPOR1 BTD RUNX2 PDE4DIP ACSS1 HLA-E SCAF8 PSEN1 CD7 KDM6A TRAF3IP3 EIF3H SRSF8 HERPUD2 PER1 GALNT2 GPR82 TCF7 ZBTB44 ZNRF3 TRIM22 DPEP2 SYF2 CD101 RORA TMEM63B CRBN GTF2IRD2B TEP1 RBBP6 JAK1 NOP53 EXD3 STK38 TNFAIP3 SORL1 ERCC5 RBMS3 RESF1 LIMD2 MT-ND4 TTC21A CASP4 RPL30 CXCR5 KDM3A RBM33 YPEL2 RBM38 CLMB LRP2BP RB1CC1 VSIG1 CREBRF HIVEP1 CD84 SYTL1 UHRF2 ZBED11 CRTAP CYTH1 TMT1A ST6GAL1 GADD45B CCSER2 HOPX RBM41 SUPT4H1 USP53 DYNC2H1 IDS LDLRAP1 HEATR5B ISL2 BLTP1 BACH1 ERICH1 OGT SDR42E2 USF3 RASA3 SLC39A13 NFKB2 ITGA6 DNASE1 ABCA5 RNMT SLC2A11 PINK1 PLCD1 TSHZ1 SPSB1 ODAPH PBXIP1 TMEM167B VPS8 ARID5B SMIM20 PRKCA RNF125 CCDC88C KLHL15 TCTA UBAP1 PITPNC1 ZNF394 ITGA1 MAX PHYH LRP10 HIVEP2 UBXN6 CTSS HELB ARHGAP45 MEGF8 PNRC1 ABCB1 CLK4 CHMP3 ABCG1 KLRC2 TMEM94 ECHDC2 SLC38A2 CCNL1 RIPOR2 GNAO1 SLC75A1 MBD5 FYN STING1 REPIN1 GTPBP1 KDM7A RC3H1 TIPARP XAF1 FYB1 SMAD3 PGPEP1 TRIB1 ZC3H12D KLRB1 PSEN2 PYHIN1 CPNE7 KLC4 PCED1B RNF38 TPRG1 IRAK2 DYRK2 DNAH1 CNOT4 RPS15A RASA1 TXNIP CTBS KIZ ACAD8 PDE3B MKRN1 RERE ZBTB20 MNMIP1 L3MBTL3 RNF114 GPR155 KIAA0825 ARHGAP35 RAPGEF2 ZC3HAV1 DYNC2I1 EVL FCMR ZNF92 R3HDM2 CEP68 LMBR1L CNOT8 PTPN12 WDR48 KDM5A H2BC12 ZNF226 B3GALT4 ARID4A OPTN CCDC66 NBPF10 PPP2R5C MLXIP IL15 EZH1 SAMD3 SENP7 LAPTM5 CASP8 GLCCI1 ZNF740 BBS1 LRRC37B CORO7 ZBTB33 RPL13A OSBPL2 IRF7 JOSD2 PCED1A SNX20 CA11 TNFRSF11A FOXN3 INPP5K OFD1 SLC67A1 JAML DTX3 C1orf56 KDM8 MAPK8IP3 SCRN2 AHRR EIF3F SLC26A11 ZFP36L1 ZC3H12A RASSF3 PPM1B HECA ODF2L COG3 CHD2 TATDN3 DCAF8 ZNF683 GRAMD1A BRWD1 TLE4 CD164 ZBTB1 ZNF506 TRIM39 NLRC3 MT-CO2 LY9 DDX17 COQ8A TTPAL GFPT2 BLOC1S4 TMEM43 PHYKPL CDIPT ATG14 WDR70 TNKS2 SERINC1 EPB41 BEX4 SLFN5 PLAC8 LACTB WDR74 SIN3B PTPN22 PRDM2 MT-ATP8 EIF2D CAMK2D ABLIM1 SGSH AKAP9 CBLB GIMAP7 ULK1 RSRP1 KPNA5 SERINC5 ARRDC1 MAML2 AHNAK RNF149 MTMR3 TTC14 GARRE1 NT5E HIP1 TUG1 SLC14A1 VAMP1 FBRS FGD3 HMBOX1 PABPC1 HERC6 VAMP2 PCF11 SIDT1 EDEM2 GNPTG RALGAPA2 EP300 AGO4 TTLL3 C1GALT1 JUNB USP3 CHRNG ING4 PCNX1 NR1D2 DNAJB9 PCNX2 AKNA STX16 SETD1B ZNF292 P2RY10 NBR1 BIRC3 ANKRD49 RNF214 IL24 ANKRA2 PCMTD1 MIMS2 SLC25A42 ATXN7L3B FBXL20 GRINA TC2N NLRP1 NCK2 TSLIG2 CUL3 FBXL5 ATG2A PHF3 GATA3 SIGIRR PACS1 BRWD3 GLG1 TTC17 CD8B EPC2 NAIF1 HELQ CLIC3 AKT3 ZBP1 APOBEC3H FOXK1 RBL2 LSP1 SNED1 ASH1L DIDO1 ZMYM2 PRR5 ARHGEF12 LPIN1 MIB2 GIMAP1 LYST MT-CO1 TTN PLD3 PLEKHA1 HDAC7 ARHGEF1 CHMP7 NF1 CALCOCO1 PDCD4 KMT5B MYLIP FRAT1 EPHX1 ALKBH7 CCR3 ATXN7 EPC1 PPM1L ZNF638 ATOSA PARP8 MED12L CDC14A KAT6B CCNL2 ARID5A SCML4 ARID4B AUH ATP2B1 KLF13 COX7A2L METRNL NKTR ZFAND3 CHD6 RNPC3 RYBP WDR45 ZNRF2 KDM5B TNFRSF14 ZNF862 WHAMM MARF1 TRANK1 TSPAN18 ADGRL3 IL6ST YPEL5 CNNM2 BTN3A1 RPS27 TNIK BCL2L11 RBM4 BICRAL SERPINB9 ISG20 KMT2E PRKCB AFF4 ZMYND8 FAM117B FOXO3 ELF2 TAPBP SIRAL2 HEXIM1 CNPY4 HERC1 ABCC10 NLGN3 KIAA1671 DLGAP4 CSNK1G3 ABTB1 PHF11 ERN1 IRF3 BCAS3 PEX39 AKIRIN1 DOCK9 MALT1 PWWP2A TOGARAM1 ZNF227 ALG13 FBXO32 PLAAT4 TENT5C ATXN1 TSC22D3 UCP2 ZC3H6 GLIPR1 KIAA0513 SLC12A6 RREB1 AKAP8L RPL37 BNIP3L UBR2 DHFR2 CYB5D2 INTS15 SMURF2 ABCC1 CATSPERB TSPAN32 NFKBIA LZTS2 MORN3 CCNI PTPRE AKAP13 MAP1LC3A PRDM1 CHIC2 SPOCK2 FBXL15 ZNF224 PRR5L BOD1L1 TMEM123 PSMA1 LENG8 TET2 EPHA4 CD44 RGP1 DGKD NUGGC BIN2 PGGHG CCDC146 NFAT5 EMC10 PBX2 ABCA7 SYNGAP1 MED12 FOXO1 DAPK2 ZFYVE27 WDR59 CTSF GIMAP2 BTN3A3 TNRC6B CAMK4 NXF1 GCC2 ATG13 PRCP DCP1B EIF4B MYC ZNF581 UTRN JMY ZFP90 FAM8A1 SOS2 PNPLA2 TENM1 THRA POLR2M IGBP1 ZNF875 CCDC186 TUT4 SKIL IL3RA CLEC2B DEXI RASGRP2 CHMP4A NOA1 HBP1 IL16 ABCA2 SPACA6 ABHD4 IL7R CDK17 LSR TRRAP CCDC69 MAP1LC3B ATG16L1 GIMAP8 XPC WBP2 MMP24OS CYTH4 CACNA1I CBLL1 LRRC8C BRD10 S1PR1 PLEC YPEL3 UBN2 SLC25A36 OSBPL7 BIN1 SIRPG GBP2 GSE1 EME2 FGFBP2 EEIG1 SETD2 APBA3 PCMTD2 FOXP1 SIK3 RNF139 GNLY PLEKHG3 DFFB ATM ITGAX CTLA4 ZMYM5 MGAT4A N4BP2L2 PIKFYVE ZNF304 FBXO34 CLK1 FOXO4 PIBF1 SOX4 RNF146 RNASET2 PLCH2 SRSF5 SUSD3 DNAJC4 RABGAP1L ZNF277 HS3ST3B1 CFLAR ELMO1 RAP1GAP2 CCDC28A NTNG2 ICAM4 HDAC5 DMXL1 SLC44A2 EAPP SLAMF8 CBX4 ZBTB49 SLC35E2B LPIN2 VPS9D1 TBL1XR1 GSTK1 NECTIN3 TGFB1 CPEB2 TMEM91 ZSWIM8 SAT1 MXI1 SAMD9 RIGI KDM6B NPRL3 NAB2 FHIP2A VPS13B TCP11L2 PNISR AAK1 ABCD4 SGSM2 FAM184B SLC12A9 LITAF SPPL2B NLRC5 POLG2 FBRSL1 COTL1 GIMAP5 IRF9 MTERF4 PRRC2B EPB42 ARHGEF18 METTL14 SLC35D2 SDR39U1 BTG1 MFSD8 CXCR6 ZSCAN2 RGS2 TOM1 NDFIP1 GBP7 CA5B CD37 PPP1R15A MED13L APOBR RUFY2 ZDHHC7 TGIF1 DZIP3 SPEF2 TMC6 RGS1 C19orf12 CCDC39 HECTD4 AOAH TMEM63A ZKSCAN1 TMEM42
Column: mmc12.xlsx-DEG_IFNb-Unnamed_37

Genes (7): MX2 HBG2 HILPDA RGS1 CMPK2 LIPA PAM
Column: mmc12.xlsx-DEG_IFNb-Up-regulated_genes; mmc12.xlsx-DEG_IFNb-Unnamed_48

Genes (360): CXorf38 DCUN1D5 LGALS8 STING1 HELZ2 LACTB CMC2 IFITM3 ENDOD1 ETV7 HERC6 UPP1 ADAM19 CD274 PSMB8 DUSP5 TRANK1 PLEKHB2 TREX1 PNPT1 PTTG1 ZNF267 STX17 FURIN DTX3L NANS ARHGEF3 MORC3 AP1AR SOCS2 GPBP1 CASP10 CHAC1 IRF2 KIAA0040 APOL1 TAPT1 BATF3 RTCB MRPS25 POLR3D STAP1 IFI35 ADAR TLDC2 PRPF4 MX1 SEC24D GBP5 CEBPB LGALS9 VRK2 ZSWIM6 ZBP1 OASL CREM BMP2K GBP3 POU2F1 MOV10 DCAF10 SAMD9 HDGFL3 RTP4 ME2 RIF1 LAP3 PARP9 SLC25A32 BAG1 PCED1B UBALD2 GRIP1 SIDT1 ZNFX1 SNX6 TMEM263 GPD2 MED27 NDUFA9 PPM1K NEXN IL18RAP GZMB DDX60L FGD2 TENT4A OAS1 APOL3 UBE2L6 NAPA HSH2D NAA25 LIMS1 AIM2 CHFR CYTIP USP18 DDX60 CHMP5 MMUT RNF144A RIPK1 HK2 TRIM14 XIAP DRAP1 MLKL ATP6V0A2 CHST11 SAP130 TRIM5 IPO8 ISG15 TMEM126B LMNB1 BATF FASLG NMI HCFC2 ZCCHC17 ZC3H4 PMF1 MXD1 LIN52 ECE1 FNDC3B CCDC9 PDGFRB SPAG6 HBG2 ZNRF1 GIMAP7 GBP2 SPATS2L HELB GBP7 PARP14 STAU1 RAB3GAP1 PPP2R2A JMJD1C TMEM187 ISG20 NUB1 SPDL1 SAMD9L VPS37B CD38 OGFR EPB41L5 GBP1 FOSL2 IFI44L EIF2AK2 EXOSC9 GMPR ICOS HERC5 LINS1 IRF9 PML TRIM21 USP53 TOP1 PLSCR1 JAK2 CNP SMG7 DAPP1 KLHL12 EFR3A IFIT5 SBNO2 SQOR EPSTI1 PDE4D SLAMF7 PRKD2 CTSC HPS5 BLZF1 TRIB1 DNAJA1 PTPN1 LIPA MX2 MAP3K20 SYNE2 SRFBP1 C21orf91 LY6E USP15 SLC16A7 IFIT1 IFI16 BAZ1A CLEC2B UVRAG MTHFD2 PRMT3 RNF157 TRIM56 SETBP1 PTPN2 HPGD PDE4B DHX58 PIM1 ATP8B4 N4BP1 XRN1 IFT38 WARS1 ABRAXAS2 RPS6KA5 MT2A IFI27 CASP1 STAT2 ZFYVE26 BST2 RP2 PI4K2B STAT1 IRF8 RPAP3 IL12RB2 PARP11 FRMD4B ARK2N BCL3 ELOVL6 SLC4A7 PCGF5 EHD4 ATP7A IL1RN LANCL2 TNFSF13B GBP4 BLM IL18R1 OAS3 UTP20 TDRD7 CTNS IL2RA IFT74 UBQLN2 TSPAN5 GIMAP4 TANK CHST12 GCH1 TRIM25 FMR1 METRNL ETV6 STAMBPL1 IFIT3 PWWP2B RBCK1 ANKIB1 DOP1A TNFSF10 DYNLT1 BCL2L14 NCOA3 SHFL IFNG AFF1 SAMHD1 LDLRAD4 PTPN4 CD48 ARID5A IDH3A TIPIN MIEN1 IL15RA TAFA2 MAP3K5 APOL6 SKIL IFIT2 TMEM140 IFI6 RALA ACO1 LAG3 SP110 RSAD2 MAF CLIP1 PMAIP1 IFIH1 HCCS CASP7 KLHL5 TRAFD1 BOLL TCAF2 CARD16 ZCCHC2 CD55 CNDP2 DTNBP1 IPCEF1 RNF31 TENT4B RIGI RGS1 RALB GALM TRIM22 LPIN2 SLC38A5 RNF213 OAS2 CYREN YEATS2 BUB1 XAF1 STX3 ZNF672 GIMAP8 GADD45B SCARB2 TINF2 IFI44 MAPK8 ARHGAP11A INAFM1 KDSR SLC16A1 STX11 CMPK2 RASGRP3 NT5C3A CCSER2 SLC27A2 SAT1 IRS1 SPTLC2 PSMB9 LRRC3 TRIM38 ZSWIM3 ADPRS MAN1A1 IRF7 GIMAP5 FBXO6 GADD45G HYCC1 SP100 MDFIC CD164 MYD88
Column: mmc12.xlsx-DEG_IFNb-Unnamed_51

Genes (364): BST2 IFIT2 TAPT1 VPS37B SPDL1 SLAMF7 IFT74 GBP5 RBCK1 PRKD2 VRK2 SPAG6 PPP2R2A CYTIP DNAJA1 RAB3GAP1 TRIM14 EHD4 GBP7 UPP1 SLC16A7 STX17 PNPT1 CARD16 GALM ZC3H4 SLC38A5 GMPR STAMBPL1 LIMS1 GADD45B SRFBP1 ARID5A POU2F1 HBG2 IFI16 PLSCR1 HERC6 UTP20 PMAIP1 IL2RA TMEM126B SKIL MMUT BATF3 HELZ2 OAS2 ADAR TANK MAP3K20 ZSWIM3 EPB41L5 RNF144A PSMB9 ZNRF1 SLC25A32 METRNL FOSL2 UBE2L6 IFI27 STX11 PCGF5 CASP7 RNF31 GPBP1 LDLRAD4 GCH1 IL1RN CHST11 IRS1 SEC24D ATP6V0A2 PDE4D UVRAG HYCC1 XAF1 GIMAP8 TNFSF10 ARK2N USP53 CD164 HSH2D IFIT3 IFT38 FMR1 LGALS8 ADPRS IPO8 KIAA0040 SLC4A7 CLIP1 IFI35 BCL2L14 IL18RAP PALM2AKAP2 STAT2 ZSWIM6 GRIP1 ECE1 ETV6 YEATS2 MXD1 CCSER2 HELB BATF DDX60L TMEM140 GBP1 XIAP FGD2 LGALS9 LAP3 JAK2 GBP2 CMC2 CHFR CTNS NMI TDRD7 POLR3D SQOR CXorf38 CCDC9 SIDT1 STAT1 SYNE2 ANKIB1 BMP2K FURIN OGFR CHST12 HPGD ATP8B4 STAP1 IRF2 ABRAXAS2 RNF213 ZFYVE26 LACTB HPS5 TAFA2 NANS FRMD4B IPCEF1 SOCS2 PSMB8 ADAM19 PI4K2B PCED1B CHAC1 TSPAN5 SMG7 DCUN1D5 PTTG1 DTX3L BAG1 CNP BUB1 SPTLC2 DAPP1 CASP10 HCFC2 GBP4 MX1 APOL1 SBNO2 SLC27A2 C21orf91 N4BP1 MDFIC NEXN AP1AR BAZ1A SP110 MED27 PLEKHB2 EFR3A SAT1 IFI6 BLM ETV7 ATP7A LMNB1 TRIM56 EIF2AK2 UBALD2 LRRC3 PWWP2B MRPS25 LAG3 OASL HCCS ARHGEF3 PDGFRB CREM SAMHD1 TENT4B PIM1 TMEM187 FASLG SAP130 DDX60 XRN1 SAMD9 TIPIN ZNF672 FBXO6 TRIM5 CTSC KDSR RGS1 SPATS2L ZBP1 IRF7 BLZF1 GPD2 RIPK1 IDH3A IL15RA DOP1A GIMAP5 TRIM21 UBQLN2 MT2A TENT4A TMEM263 ZNF267 RIGI RSAD2 MAN1A1 SAMD9L PMF1 IL12RB2 RASGRP3 MTHFD2 GIMAP4 HK2 CD38 APOL6 JMJD1C TCAF2 MLKL LINS1 CLEC2B ARHGAP11A OAS3 MAF DTNBP1 TRIM38 CNDP2 RP2 CASP1 WARS1 APOL3 MX2 ISG20 HDGFL3 MAP3K5 ME2 OAS1 NAA25 NDUFA9 RPS6KA5 RNF157 KLHL5 LPIN2 KLHL12 STING1 ENDOD1 ACO1 TRIM25 MOV10 DHX58 RALA FNDC3B INAFM1 ISG15 HERC5 CD274 DCAF10 CEBPB GZMB TRANK1 PML ZCCHC17 TINF2 EPSTI1 GBP3 CD48 MIEN1 NAPA TOP1 PARP9 PTPN4 PPM1K GIMAP7 MAPK8 TNFSF13B ZCCHC2 RPAP3 IL18R1 MORC3 EXOSC9 SRGAP2 SETBP1 NT5C3A PARP11 SNX6 CYREN PDE4B PARP14 BOLL DRAP1 IFIT1 SCARB2 CHN2 NUB1 PRPF4 CMPK2 ZNFX1 TREX1 SP100 RIF1 IFNG TRIM22 RTP4 PTPN2 STX3 USP15 SLC16A1 LY6E PTPN1 KCNA3 IRF8 IFI44 BCL3 RTCB IRF9 USP18 STAU1 IFIT5 DYNLT1 IFI44L AFF1 MYD88 TRAFD1 ICOS GADD45G RALB TLDC2 NCOA3 PRMT3 IFITM3 AIM2 DUSP5 TRIB1 CHMP5 ELOVL6 SHFL LIPA LANCL2 CD55 IFIH1 LIN52
Column: mmc12.xlsx-DEG_IFNb-Unnamed_58

Genes (370): SELENOK SNX6 INAFM1 SKIL CLIP1 CHFR ETV7 GIMAP8 SPAG6 RNF157 GRIP1 IL1RN HDGFL3 USP15 SLC27A2 ECE1 DNPEP IFT38 TMEM217 MX1 GBP2 IFIT3 TINF2 TNFSF10 STAP1 AIDA IFIH1 SP110 IFI16 CMPK2 SAMD9 YEATS2 VRK2 IL2RA PSAT1 NCOA3 SIDT1 GBP1 TRIM25 IFITM3 IL12RB2 EXOSC9 TSPAN5 CD55 IFI44 GPD2 SPTLC2 N4BP1 ABCG1 PNPT1 ERH SHISA5 NANS RSAD2 PRKD2 PTMS DAPP1 QKI IFIT2 SCARB2 CASP7 LACTB BST2 PSMB8 ADPRS DPP4 LDLR XAF1 UNC93B1 CTBS TRIM38 CMTR1 GMPR CNP HERC6 SPDL1 LIN52 ZMPSTE24 GCH1 FGD2 CEBPB LAMP3 SMCHD1 FASTKD1 SNAPIN VPS37B ARHGEF3 HELZ2 TARS1 MOV10 RBCK1 RNF213 HELB CASP1 NUB1 C21orf91 DCUN1D5 DNAJB6 MAN1C1 UTP11 EIF2S2 STX17 WARS1 IFI35 TOP1 GTF2E2 TDRD3 CCR5 PHF11 CSF1 CFH KNOP1 CD48 IDH3A DOP1A IFI27 PARP14 PCGF5 PMF1 STAT1 RP2 STN1 PWWP2B DPH2 ZSWIM3 TRIM22 DUSP5 IFIT1 FASLG UPP1 DNAJC13 CARD16 MTHFD2 ME2 DHX58 TMX1 RIPK1 ZNRF1 HBG2 MMUT TBC1D1 GPBP1 PML ENDOD1 RPS6KA5 PARP9 HK2 TLDC2 MAN1A1 PSMA4 EHD4 IFNG LY6E AARS1 ADAR FTSJ3 DOCK10 BOLL TMEM126B ISG20 RBPJ OGFR GIMAP7 MOB1A SETBP1 UBQLN2 PTPN2 FMR1 APOL1 CFLAR GBP4 STAT2 BAG1 STIMATE-MUSTN1 PLEKHB2 HCFC2 PMAIP1 SYTL2 SYNE2 FURIN TANK TDRD7 SELL UBALD2 EPB41L5 GZMB DNAJA1 EIF2AK2 ACO1 NAPA SLC38A5 TRIM14 IL18RAP HERC5 PRMT3 ZNF593OS TAP2 AP1AR PLSCR1 GADD45G CD38 NEXN UBE2L6 TAPT1 LMNB1 PTPN4 POLR3D COPB2 CMC2 IFI6 NAA25 HPGD PRKX ARLN RMI2 MAPK8 GARS1 HM13 EPSTI1 BCL3 TRAFD1 RTCB EMC2 TNFSF13B IRF2 LIPA CHMP5 TRIM5 BATF3 MAF GPATCH4 CYREN GIMAP5 HCCS ZNFX1 SPATS2L DDX60 CD33 CASP10 MZB1 TENT4A FNDC3B CCDC9 EFR3A PSMB9 LGALS9 TMEM140 TRIB1 GRK5 ADAM19 NOP16 RAB3GAP1 BLZF1 CTH GBP5 MAP3K20 BCL2L14 XRN1 APOL6 OAS3 SQOR NMI IRF7 NT5C3A GNG5 SORT1 XIAP DDX60L FUNDC1 PPM1K OAS1 CHST12 BAZ1A SHFL NFKBIE HSH2D AIM2 ETNK1 DRAP1 PDLIM5 BLM OASL EIF2S1 LGALS8 LRP8 FBXO6 IPCEF1 DDX21 KARS1 NDUFA9 RPAP3 PARP10 PTTG1 SRR TMEM187 RFT1 ZNG1A USP18 DTX3L LIMS1 JAK2 PIM1 PI4K2B PTK2B RASGRP3 IL18R1 TRIP12 ZFYVE26 IFI44L CENPI CNDP2 GIMAP4 MT2A SOCS2 FCHSD2 DMAC2L KIAA0040 ZBP1 MAP3K5 SLC16A1 SAMD9L BUB1 LAP3 ISG15 RIGI SAT1 SUPT3H TRANK1 MX2 SP100 FAR2 NSMCE2 ZCCHC2 TTC39B CD2AP GBP3 OAS2 RALA CHAC1 HSP90AA1 BMP2K TIMD4 UCHL3 ANKIB1 LAG3 RNF144A CD164 IFIT5 TIPIN MXD1 TRIM21 GSDMD TRIM56 PARP11 SAMHD1 GALM TREX1 MYD88 CTSC ETV6 IFT74 FRMD4B MED27 STX11 UVRAG RTP4 DYNLT1 IRF9 C4orf33 SP140
Column: mmc12.xlsx-DEG_IFNb-Unnamed_61

Genes (370): DCUN1D5 IFIT2 TRIB1 CMPK2 FASTKD1 GRK5 FASLG IFT74 CASP7 GBP4 CD38 CHST12 SELL GPBP1 OAS1 TREX1 ZMPSTE24 DYNLT1 QKI SORT1 CNDP2 CFLAR FMR1 RNF144A CARD16 SNX6 HM13 GBP5 ZSWIM3 TARS1 SP140 CHFR HBG2 HELZ2 EIF2S2 RNF157 DDX60L ERH SP100 IRF2 SHISA5 GBP3 ISG20 PLEKHB2 SLC38A5 APOL6 RALA PDLIM5 RSAD2 DOCK10 HERC6 STX11 SUPT3H N4BP1 CD2AP PARP11 MZB1 PNPT1 NCOA3 IFIT5 GIMAP5 PTPN4 BAG1 BLM AARS1 PWWP2B LRP8 KARS1 SPDL1 ETV6 OAS2 PTPN2 PLSCR1 IL2RA STX17 TRIM22 TAPT1 SPAG6 DUSP5 PPM1K ETV7 PMF1 CHMP5 PARP9 DRAP1 PRKD2 KIAA0040 VPS37B RP2 STN1 RAB3GAP1 STIMATE-MUSTN1 CD164 MAP3K5 LIMS1 SLC27A2 FAR2 RBCK1 FUNDC1 LMNB1 FNDC3B TRIM25 ZNRF1 UBE2L6 NANS ABCG1 GZMB PRKX ANKIB1 DPP4 TAP2 RMI2 LACTB CCDC9 GNG5 CMC2 XAF1 YEATS2 SKIL RTP4 DMAC2L MOB1A GBP1 PTK2B PIM1 APOL1 CTH HPGD SOCS2 USP15 SLC16A1 GRIP1 PSAT1 CTBS XRN1 MYD88 CD33 SCARB2 NAA25 OAS3 UTP11 STAP1 SRGAP2 IRF9 MAN1C1 GMPR NEXN EMC2 VRK2 WARS1 AIM2 CHAC1 DNAJB6 SHFL IL12RB2 ISG15 DNPEP MXD1 GSDMD DOP1A ZCCHC2 DPH2 TANK CNP INAFM1 IFIH1 LAP3 PTTG1 IPCEF1 PARP14 MED27 GIMAP4 HSH2D DNAJC13 NAPA BAZ1A FBXO6 NFKBIE GALM SPATS2L PMAIP1 TMEM126B NUB1 DNAJA1 TMEM140 MAPK8 SAMHD1 CASP1 SAMD9 HDGFL3 TMEM217 POLR3D TRIM21 TIPIN TDRD3 UCHL3 OASL ECE1 EPB41L5 CENPI LGALS9 NT5C3A RFT1 AIDA EPSTI1 BATF3 ETNK1 BOLL BLZF1 LIPA DDX21 GADD45G IL1RN ARHGEF3 UPP1 ADPRS SRR RASGRP3 NOP16 LIN52 GPATCH4 BMP2K IDH3A BST2 PI4K2B SYNE2 HCCS IL18RAP IFIT1 MAN1A1 CEBPB PML SAT1 SAMD9L ZFYVE26 SP110 CD55 TDRD7 STAT2 IFIT3 RPAP3 BUB1 MAP3K20 TMX1 IFT38 FURIN TMEM187 PALM2AKAP2 HERC5 CD48 ARLN TTC39B FRMD4B TOP1 TRIM5 TRANK1 MOV10 HELB LAG3 GBP2 LAMP3 ADAM19 UBALD2 TLDC2 RTCB CASP10 EIF2AK2 PARP10 IRF7 ADAR PTMS UBQLN2 PSMA4 IFNG PCGF5 COPB2 MMUT TRAFD1 HSP90AA1 GTF2E2 EXOSC9 LY6E C4orf33 NDUFA9 ZNG1A MX1 SYTL2 BCL2L14 TNFSF10 SPTLC2 MTHFD2 TNFSF13B DDX60 USP18 FCHSD2 JAK2 GCH1 PRMT3 PHF11 IFI35 AP1AR TINF2 FGD2 ACO1 OGFR SMCHD1 IFITM3 ZBP1 EHD4 TBC1D1 HCFC2 IL18R1 DTX3L RPS6KA5 IFI16 CLIP1 PSMB8 SIDT1 LGALS8 UNC93B1 FTSJ3 CSF1 UVRAG IFI6 BCL3 RBPJ C21orf91 IFI44 RIPK1 GIMAP8 TRIP12 DAPP1 TIMD4 SELENOK TRIM14 DHX58 EIF2S1 XIAP LDLR EFR3A ME2 GIMAP7 CMTR1 ZNFX1 CFH HK2 KNOP1 TRIM38 STAT1 MX2 TENT4A CCR5 SETBP1 CTSC MAF CYREN NMI RNF213 IFI27 ENDOD1 SQOR NSMCE2 RIGI IFI44L MT2A TSPAN5 PSMB9 TRIM56 GPD2 SNAPIN
Column: mmc12.xlsx-DEG_IFNb-Unnamed_68

Paper: PMC7049906 (part 1 of 5)
